Paper: PMC5916809
Gene lists read by software from the paper's tables and supplementary files (Rummagene). Names were converted to human gene symbols, whatever the organism studied; row order is not kept.

Column: NIHMS958978-supplement-3.xlsx-Gene_List-List_of_oncogenes_tumor_suppressor_genes_protein_kinase_genes_and_driver_Genes_Related_to_Figures_2-6
Caption: For each fusion having an oncogene, kinase, or tumor suppressor gene (TSG) (**Table S2**)
Genes (115): IDH2 CCND1 FBXW7 IDH1 CUL1 GNAQ RHOA SF3B1 CDH1 MSH3 TAF1 DIAPH2 MYC ARID1A FOXA1 SMAD4 MACF1 DHX9 ZNF133 RRAS2 DACH1 PIK3CA SPOP KEAP1 BCOR CD79B FGFR3 U2AF1 NFE2L2 H3-3A CTNNB1 MET NRAS BRAF GTF2I NPM1 PCBP1 SMC3 EP300 PIM1 PIK3R2 KIT DMD PMS1 COL5A1 XPO1 PDGFRA CYSLTR2 CNOT9 PLXNB2 RAC1 KRAS TENT5D ERBB4 AKT1 SMARCA4 SMARCB1 MYH9 EEF1A1 MAPK1 MED12 ERBB3 DICER1 MAP2K1 NSD2 UNCX TP53 RXRA PTPRC PIK3R1 RHOB CDK4 PIK3CG LZTR1 CHD4 FGFR2 ERCC2 PLCG1 ACVR1 PTPDC1 EPAS1 MAX PLCB4 GNAS CEBPA CDKN1A SF1 KLF5 SOX17 H1-4 MYD88 GNA13 SMC1A ERBB2 PPP6C PTPN11 WT1 CNBD1 ZCCHC12 POLRMT CACNA1A SOS1 RET EGFR PPP2R1A HRAS MECOM GRIN2D MYCN EIF1AX CARD11 GNA11 FLT3 SETBP1 MTOR

Column: NIHMS958978-supplement-3.xlsx-Gene_List-Unnamed_1
Caption: For each fusion having an oncogene, kinase, or tumor suppressor gene (TSG) (**Table S2**)
Genes (162): AMER1 CHD3 CREB3L3 KDM5C MSH6 ALB ZBTB7B ARID5B HUWE1 RPS6KA3 ARID2 KMT2C CDKN1A NCOR1 RASA1 KMT2A LATS1 CHEK2 SPTAN1 RBM10 H1-4 JAK1 ARID1A APOB PDS5B CBFB MUC6 HLA-A ZMYM2 GATA3 CHD8 ATRX RNF43 EPHA2 NF1 PGR DDX3X TSC1 KANSL1 FOXA2 SETD2 B2M SMAD4 KIF1A MAP3K4 PRKAR1A RB1 RFC1 MAP2K4 NF2 PTMA TSC2 ZMYM3 MET CDKN2A WT1 NRAS SPTA1 TP53 SIN3A CIC ASXL1 KEAP1 CTCF NUP133 NUP93 FUBP1 MAP3K1 ACVR2A FLNA ACVR1B KMT2D ATM MEN1 PBRM1 ATR THRAP3 CUL3 CDK12 IL6ST IRF2 HLA-B PHF6 CYLD USP9X LZTR1 TGIF1 CDKN2C BCOR INPPL1 SMARCA4 BRD7 BTG2 DNMT3A CDH1 TBX3 ZNF750 CREBBP BAP1 LATS2 TNFAIP3 TGFBR2 PSIP1 BRCA2 FBXW7 PTCH1 PTEN ELOC CSDE1 KDM6A APC ATF7IP CD70 EEF2 CTNND1 AXIN1 IRF6 RPL22 ARHGAP35 CDKN1B TMSB4X TXNIP PIK3R1 ELF3 NOTCH1 SCAF4 MGA TCF12 FAT1 ZBTB20 RPL5 GPS2 ZFHX3 NIPBL TBL1XR1 CHD4 ASXL2 SOX9 ZFP36L1 ATXN3 CASP8 AJUBA EP300 ZFP36L2 SMARCA1 KRT222 DAZAP1 STAG2 FOXA1 VHL TCF7L2 FOXQ1 BRCA1 RUNX1 AXIN2 STK11 KMT2B NSD1 SMAD2 PMS2 TRAF3 RNF111

Column: NIHMS958978-supplement-3.xlsx-Gene_List-Unnamed_2
Caption: For each fusion having an oncogene, kinase, or tumor suppressor gene (TSG) (**Table S2**)
Genes (698): MAPK4 BLK TAOK3 DDR2 CDK17 LTK FES EPHB3 UCK1 NR4A3 LATS2 MAP2K2 RPS6KA2 TIE1 MAST3 EPHB4 NME4 SCYL3 ROCK2 PIP4K2B NTRK2 CDKL3 GRK7 MAPK8 SCYL2 KALRN PRPF4 ACTR2 PRKACG WNK3 PIM2 GUK1 PRKDC TWF1 AK4 PRKACA RPS6KL1 COQ8A PIK3R3 PSKH1 CLK1 TGFBR1 CDK3 HIPK2 MST1 NADK DYRK2 BRSK2 CHKA NLK HUNK VRK1 CDK13 CSNK2B IRAK3 TTN MAP3K1 NEK4 FASTKD1 MAPK3 LIMK1 PLK3 MAP4K1 PRKX MVK ITK MUSK LCK NMRK2 RNASEL CASK PRKD1 RPS6KC1 STK16 WNK2 AK2 MET GALK2 FGGY FN3KRP GRK5 PRKAR1B LIMK2 NUMBL PI4K2B PRKAB2 PAK5 IDNK TRIM28 PKLR DGKI PDXK ALPK2 MAP3K4 SYK NME1 EIF2AK4 GSK3A RIOK2 GALK1 ERBB3 TLK2 DAPK3 PSKH2 PRKAG1 AKT2 HKDC1 CSNK1E ULK2 ROR1 STK32A TNK1 CSF1R KDR PIK3R2 BRSK1 DAPK1 TSSK6 GCK GAK PIK3AP1 NRBP1 CKM GLYCTK ULK1 CDC42BPG LRRK1 PIK3CG DCK STKLD1 MAP4K4 PLK1 MAPK12 CKMT1A EPHA8 OBSCN PRKCA MATK DGKD SRPK1 PFKFB2 STK32C SRPK2 WNK1 CDK9 LATS1 TNIK TRIB3 DGKQ ROS1 TXK FASTKD2 PNCK INSRR KNDC1 GK PANK1 PNKP PAK4 GK2 ALK SGK2 CSNK2A1 MARK2 UCKL1 ETNK2 RPS6KB1 JAK2 EPHA3 CAMKK1 FN3K MAP2K6 PAK2 MYO3B TK1 MAPK13 FASTK WEE2 PHKG1 EPHA2 SPEG AAK1 MAPK11 FLT1 SGK3 IRAK4 PTK2B BTK STK40 GRK4 DTYMK NADK2 MAP4K5 CAMK2A DCLK2 PKMYT1 DGKE AURKA DCLK1 LYN ANKK1 PFKP PRKAR2B PLK4 BCR MAP2K4 AK9 MAP3K12 POMK CAMK1D NAGK CAMK4 PRKCG FYN KIT GRK2 MAP3K2 NEK10 FRK NEK8 PSTK LMTK3 CHUK NEK9 PI4KB LRRK2 MAP2K7 MINK1 DGKZ PIP5K1A MNAT1 PFKM CAMK1 EPHB6 CAMK1G FLT4 NPR2 PXK DOLK NRK COQ8B MYLK4 BUB1B MELK PIK3C2G CDK4 PRKAR1A CDK16 CDC7 CKS1B PIKFYVE LMTK1 PPIP5K2 NRBP2 TYRO3 HASPIN EPHA5 PDGFRB TSSK2 PIP5K1B EIF2AK1 IMPG1 PFKFB4 ACVR1 BRD2 ROR2 ERN2 CMPK2 ATR CKMT1B ERN1 PEAK1 ACVR2A RPS6KA5 EIF2AK3 STK17B TBK1 FLT3 PKN2 PRKCH CHEK1 AKT1 GRK3 CSNK1A1 TSSK1B RPS6KA6 TAF1L PIK3R1 ITPK1 PIP4K2A PRKAG3 AMHR2 EEF2K AURKB RBKS CAMKV MAPK1 ARAF NEK6 MERTK SRC PTK2 CDK12 NPR1 CSNK1A1L PLK2 MYLK3 DGKB NDRG1 ITPKB PIK3R6 FGFR2 MAPKAPK3 PDK1 STYK1 DAPK2 IRAK2 STK24 IP6K1 PIK3CD FCSK RYK OSR1 CDK11A AURKC DCLK3 AXL PKDCC PDK3 PFKFB1 PKD1 SRPK3 NAXD ULK4 PIM3 KSR2 RPS6KA3 AK3 DCAKD STK39 ITPKC MYO3A RPS6KA4 PKN3 MST1R SMG1 PRKD2 STK38 MKNK2 CSNK2A2 SLK ADK SIK1 PRKCB DMPK STK10 MKNK1 RIPK2 CSNK1G2 NEK1 CDK5 PGK1 PDPK1 HK2 CDKL1 CSNK1G1 PHKB SIK2 MAP3K14 BMPR1A CDK14 RIPK3 BMPR2 PRKCQ IP6K2 MAST2 BCKDK RIOK1 SBK1 PDIK1L TYK2 PIK3CB CDK2 THAP12 CDKL4 SRMS CERK TESK1 TRIB1 TNNI3K ALPK3 CDK1 CSNK1D MAP3K15 TAOK1 MAP3K7 TEX14 PAK6 TAOK2 VRK3 IKBKB PDK4 MAP2K3 STK32B HK3 MYLK2 ADCK2 BRDT STK17A YES1 GSK3B SPHK1 PFKL TTBK1 NME6 ALPK1 PFKFB3 SGK1 SPHK2 NEK3 PAK1 AGK DGKH PMVK PI4K2A WEE1 PIK3R5 CDC42BPA RAF1 CLK4 ADCK1 PASK VRK2 IPPK EIF2AK2 MYLK PRKCI DGKK ATM ZAP70 MAP3K10 ACVRL1 CDKL5 DGKG IP6K3 WNK4 LMTK2 CSK PGK2 GK5 AK1 EPHA10 STK31 RPS6KB2 TTBK2 PRKACB PIK3C2A MAGI1 CLK2 CHEK2 HSPB8 PAK3 SNRK NME3 ETNK1 MAP2K1 ABL1 MAP3K3 MAP3K11 PRP4K PPIP5K1 SIK3 MAP2K5 PDGFRA STRADB CKMT2 PRKAB1 EPHA4 MAP3K5 STRADA MAP3K9 MAP4K2 MASTL TWF2 SCYL1 CIT GRK6 CHKB MARK3 AKT3 FGFR3 CKB TTK WHR1 RIPK1 EPHA7 CDK6 PIP4K2C PLAU MAP3K19 TAF1 BRD3 TRPM7 PHKG2 MAPK15 HK1 PIK3C2B UHMK1 ACVR2B CAMK2G BMX MAPK14 DDR1 FLT3LG STK3 PRKRA FASTKD3 MAP4K3 CDK7 FGFR1 PRKCD PHKA1 PRKAG2 FER MAP3K8 TNK2 DGKA PDK2 PKM ROCK1 CDK18 RIOK3 MOK MAPK10 FASTKD5 MYT1 CSNK1G3 MLKL CAMK2B CDK11B MAK OXSR1 PIK3C3 TEK NUAK2 PHKA2 SHPK GRK1 TESK2 STK11 NEK5 CSNK2A3 KSR1 TRIM24 MAGI2 MAPK7 STK36 BMP2K PKD2 AK8 PRKG1 NIM1K MAGI3 PRKAA1 NMRK1 NTRK3 HYKK ACVR1C SLC67A1 NME2 MOS RFK MAPK6 PTK7 JAK3 PANK3 HIPK3 PRKG2 TEC CALM3 MAST1 ERBB2 EPHA1 GKAP1 DYRK4 GUCY2C PRKD3 HIPK1 IKBKE PANK2 STK33 SRM IPMK CDK19 CDK8 FGR TP53RK TRIB2 TK2 TGFBR2 STK35 MAST4 RET TBCK PRKAR2A MAPKAPK2 STK25 TRRAP EPHB2 DYRK1A CMPK1 GNE XYLB CLUL1 PLK5 MAP3K6 BUB1 ADCK5 PRKAA2 RPS6KA1 PANK4 CALM1 ILK EGFR PKN1 PBK PIK3CA NEK2 MARK4 PIK3R4 CDKL2 AK6 CDC42BPB PTK6 ITPKA TPK1 MARK1 TSSK3 CAMKK2 MTOR TKFC AK7 IRAK1 MAP3K13 SBK3 CKS2 CDK20 TRIO HIPK4 MAPKAPK5 BMPR1B CDK10 NTRK1 DGUOK ACVR1B DYRK3 CDK15 ABL2 EPHA6 TRIM33 DSTYK TSSK4 CLK3 STK26 RIPK4 IGF1R MAPK9 PIP5K1C EPHB1 DYRK1B STK38L FGFR4 CALM2 AK5 MADD LRGUK PRKCE INSR ERBB4 NUAK1 TLK1 PIM1 NEK7 PI4KA SBK2 TRPM6 PRKCZ HCK NEK11 ULK3 CAMK2D BRD4 UCK2 PINK1 STK4 BRAF JAK1 CILK1

Column: NIHMS958978-supplement-3.xlsx-Gene_List-Unnamed_3
Caption: For each fusion having an oncogene, kinase, or tumor suppressor gene (TSG) (**Table S2**)
Genes (298): CDKN2C PTCH1 FAT1 ALB MAP3K1 CUL1 TAF1 KANSL1 CCND1 GNAS SMC1A CSDE1 GNA11 ZC3H12A RXRA CASP8 RPL5 AXIN2 RHOA RAD21 RHEB CHEK2 SMC3 RAF1 VHL CDK4 NOTCH1 NUP93 RUNX1 TXNIP PLXNB2 H1-4 KMT2C IL6ST ATF7IP CREB3L3 ZBTB7B LATS1 PLCG1 DDX3X AJUBA SPTAN1 MGMT PPP2R1A JAK3 NRAS PPM1D POLRMT KIF1A ERCC2 JAK1 ATM H3-3A CIC BCOR GATA3 RARA DNMT3A MUC6 TGIF1 FOXQ1 CDH1 KEL EEF1A1 RFC1 FBXW7 POLE PSIP1 KDM5C SOS1 DHX9 ZMYM3 CDKN1A RNF111 TNFAIP3 NSD1 CTCF CUL3 TSC1 H1-2 TENT5D ZNF133 BRAF CYSLTR2 CDK12 BRCA2 CNOT9 ZBTB20 PTPN11 TBL1XR1 HLA-B PMS2 IL7R AR TP53 RNF43 MEN1 SETBP1 ARID2 ACVR2A PAX5 MED12 SMARCB1 AXIN1 CHD4 PPP6C COL5A1 TCF12 ZNF750 DACH1 MET FUBP1 TGFBR2 BCL2L11 ERBB2 SMARCA4 DMD PTPRC STK11 KMT2B CREBBP MYCN IDH1 CD70 ZMYM2 ELOC SETD2 FLT3 MYD88 RB1 ASXL1 ESR1 DICER1 ERBB3 SCAF4 MSH2 IRF2 KRAS LZTR1 HGF MSH3 SPTA1 PHF6 MGA NUP133 ARAF CNBD1 CDKN2A MAP2K4 TMSB4X PIK3CB ERBB4 CHD8 RPS6KA3 PLCB4 CHD3 ACVR1 PTMA GRIN2D APOB MLH1 HRAS SOX9 MAP3K4 ZFP36L2 SMARCA1 EEF2 NIPBL MYH9 APC MACF1 CACNA1A EPHA3 PTEN TRAF3 CEBPA B2M TLR4 SPOP NF2 EIF1AX KLF5 NFE2L2 EGR3 BRD7 SRSF2 IDH2 ZFHX3 MECOM THRAP3 LATS2 KEAP1 STAG2 AMER1 U2AF1 PTPRD PIK3CG KIT RPL22 EP300 ZFP36L1 RHOB PTPDC1 PIK3R1 KDM6A NCOR1 ATR AKT1 PDS5B FGFR2 CD79B H3-5 EGFR INPPL1 PMS1 PCBP1 GNAQ ARID5B MAP2K1 MAPK1 XPO1 ATXN3 SF1 FLNA GNA13 TBX3 KRT222 PIM1 GABRA6 ARHGAP35 WT1 ATRX TSC2 ELF3 ZCCHC12 PIK3CA RRAS2 MAX HUWE1 SF3B1 CTNND1 CARD11 NPM1 RAC1 BRCA1 SMAD2 RET HLA-A RBM10 FGFR3 JAK2 BTG2 IRF6 PBRM1 BAP1 RASA1 NF1 NSD2 FOXA2 SMAD4 PDGFRA TCF7L2 USP9X KMT2A ARID1A GPS2 CTNNB1 ALK PRKAR1A EPHA2 DAZAP1 EPAS1 PGR CBFB SIN3A CDKN1B FOXA1 FGFR1 MYC MTOR MSH6 UNCX GTF2I ASXL2 ACVR1B CYLD KMT2D RIT1 TET2 NOTCH2 DIAPH2 PIK3R2 EZH2 ABL1 POLQ BCL2 SOX17 LEMD2

Column: NIHMS958978-supplement-4.xlsx-Median_percentile_expression-Unnamed_2
Caption: subsequently examined resulting percentages of both under- and overexpressed genes in each cancer type (**Table S3**)
Genes (754): PIM3 PRKD2 STK3 SGK3 PPP2R1A DAPK3 MAP2K1 PRKCI ITPKA SCYL1 LRRK2 TAOK2 IDH1 PRKCG MAPK1 CSNK1G3 RPL5 SMC3 HUWE1 SIK2 MATK KLF5 SRM CDK13 MAPK11 PPIP5K2 ATM PSKH2 BLK FLT3LG PIP5K1B CAMKK1 PASK CDKN2A MKNK1 RIPK1 JAK3 MAP4K1 RIOK1 GUCY2C FGFR1 MAP3K8 CCND1 NME4 DGKQ MAP3K15 PDK3 SIK3 MAPK10 CACNA1A SHPK KNDC1 EPHA10 WNK1 GRK7 SPOP AXIN2 AKT2 VHL PTPN11 PRKG1 ATXN3 DYRK1B CHD4 PIKFYVE MERTK ZBTB7B STK40 GNAS ADCK1 LRRK1 TTBK2 PDGFRB ERCC2 EPHA7 PFKP PRKAA2 PRKAG2 FLT4 CDKL2 FASTKD3 SF1 MAGI3 IPPK H3-3A DGKA CIT PHKB CAMK1D PDXK TEX14 MVK ADCK5 TYK2 RPS6KA6 RET STK35 TGFBR2 CLK4 MYD88 KRAS CREB3L3 TNK2 PRKX ACVRL1 HSPB8 CDK14 BRD7 MAPK14 CDKL3 GRIN2D EEF2K CDKL1 STK32C STK17A XPO1 PIK3R5 NSD1 HIPK3 PKLR ERN1 BRD3 DSTYK TGIF1 WT1 APOB AGK CMPK1 AURKA CHKB GALK2 RPS6KA2 MAPK13 ZFP36L1 PAK1 PBRM1 SF3B1 PGK1 MAX CDKL5 HIPK2 DDR1 LYN CAMK2B LMTK2 TRIM28 ROR1 B2M TRIM24 FGGY AKT3 MAP3K7 IP6K1 CLK1 IKBKB SIN3A SMAD2 PRKAB2 LMTK3 RIPK2 GLYCTK PMVK CDC7 MAPKAPK5 VRK2 RBM10 PTPDC1 NTRK3 MAPK8 PBK MAP3K12 DCLK1 PHKG2 EPHA5 ACVR1B IRF2 KSR2 MAP3K1 SBK1 STK32A ABL1 CBFB PKD1 ROCK2 TSSK3 TAF1 TCF7L2 HKDC1 RPL22 KIT TRRAP MNAT1 PIK3C2G SYK CALM2 TRPM6 NPM1 PDS5B DDX3X GALK1 GRK4 MAP3K10 TRAF3 ACTR2 RPS6KA4 MAP3K5 CSDE1 TSSK4 RYK STK10 PRKACA PRKACB NOTCH1 ROCK1 CYSLTR2 MAP2K6 AK3 MYLK RB1 ULK1 CDKN1A NRBP1 NF1 RXRA CHD3 DAPK2 MINK1 MYO3B PRKDC CDK3 LIMK2 MAP2K2 DIAPH2 CKM PI4K2B SRPK1 EPHA2 PSTK PLCB4 BMP2K UHMK1 PIK3CD CAMK2D SGK2 CLK3 NEK4 SMG1 SGK1 CDK18 ABL2 MYO3A PIK3R4 NCOR1 STK38L BRCA2 SMARCA4 DAZAP1 ZNF750 PRKG2 TRIB1 RASA1 CDK17 KIF1A GNA13 CARD11 ALPK2 CKS1B CDK1 ACVR2A PIP5K1C DGKG NADK MAPK4 APC MAP2K4 PSIP1 TBCK MAK RAF1 MTOR PIK3AP1 INSR EPHA4 FN3K CKS2 MAP3K2 BRAF DTYMK TBK1 MACF1 GRK6 RPS6KB1 DHX9 ASXL2 CLUL1 PIK3CG DYRK2 SLK PHF6 BAP1 CSK PAK4 PIP4K2A IP6K2 TBL1XR1 TTBK1 BRSK1 EPHA3 MAST1 CDK7 EIF1AX UCK2 MAGI2 WHR1 RBKS TSSK6 ARID5B NDRG1 PTEN TEK STRADA MARK2 DCK TK2 TAOK3 PI4KA SMAD4 SPHK2 MAPKAPK3 PIK3C2A ATRX NRK PRKCQ FASTKD5 IRAK4 TEC FLT3 FLNA ERBB3 INSRR GRK5 PANK4 CKB MKNK2 NF2 RFK FN3KRP GPS2 ALK SRPK2 OBSCN RIOK2 LATS2 WEE1 MAP3K14 AURKC STK39 RPS6KA5 BUB1B DYRK4 MAP3K9 NPR2 ILK PIK3R3 MELK MAP4K4 MYT1 NR4A3 CDK19 AK5 PRKAR1A TGFBR1 LATS1 NUAK1 PRKAG1 CILK1 MUSK PIK3R1 RNF111 RPS6KA1 CDK12 MST1 MSH6 TNIK CLK2 MUC6 GAK PIK3R2 CUL3 TSC2 GKAP1 AK1 NEK6 ROR2 CTCF PKN3 RPS6KC1 ERBB4 FBXW7 MAP2K3 TESK1 PTK2B IRAK1 ZFP36L2 AXL PIP4K2B DYRK1A CASP8 LZTR1 MSH3 CHEK2 CAMK2G PRKCE PMS1 CDK16 CYLD STK33 KEAP1 AURKB NUP133 MST1R CALM3 PRKAA1 TNFAIP3 NFE2L2 PRKCZ GSK3A EEF1A1 ITPKC STYK1 PRKCD BRD2 STK16 PFKFB2 SMARCB1 SRC EPHB3 DNMT3A MAP3K13 PIK3CB PIK3C3 CEBPA COL5A1 GSK3B MYC PRKAR2A MAST3 CAMKK2 USP9X DCAKD NRBP2 RHOA DACH1 GRK1 TWF2 PI4K2A IRAK2 PKDCC NLK AAK1 AK2 CUL1 MAPK12 PANK2 HUNK FER CDK4 PKMYT1 MAPK3 PDK1 MAPK6 BTK ULK4 RFC1 CKMT1A CSNK1G1 PAK2 LIMK1 TESK2 PGR PDK2 PLCG1 POLRMT PRP4K PLK2 STK25 BRDT EP300 PRKD1 CHUK GK5 PI4KB MET NME1 CDKL4 NEK5 NUAK2 STK36 EPHB1 VRK1 EGFR PLAU THRAP3 TRIO PDPK1 RPS6KA3 PRKAR1B YES1 MGA PRKAR2B KSR1 KALRN PKN1 ETNK1 STK11 MAPKAPK2 CDC42BPB ARID1A PRKRA DMD CDK11B FASTKD1 GNA11 GCK EPHA6 PRKCA NEK1 OXSR1 IL6ST PRKCH AXIN1 GNE FASTK SPEG DICER1 DGKE CREBBP MAP3K3 SPTA1 DGKB ITPKB DAPK1 NUP93 DGUOK MED12 CDH1 TTK PLXNB2 CHD8 CD79B PTK2 EEF2 PNCK MARK3 PTCH1 BRD4 GATA3 DDR2 ROS1 IGF1R CSNK1D PAK3 ADCK2 LTK PHKA1 JAK2 EIF2AK3 INPPL1 NTRK1 NME2 ACVR1 PANK3 JAK1 RIOK3 U2AF1 PTK7 BMX SCYL3 MAPK9 TCF12 MAGI1 ATR PFKFB3 MEN1 TAOK1 PANK1 GUK1 STAG2 ETNK2 CERK MYH9 CSF1R RNF43 NEK3 MAPK15 FYN ZFHX3 DGKD NEK8 PINK1 UCKL1 ELF3 FGFR2 SETBP1 ZNF133 NEK11 KDM5C MAP3K4 DCLK2 TP53 CDK6 RUNX1 FGFR3 XYLB SETD2 PMS2 STK31 ITPK1 IMPG1 ZBTB20 PIP4K2C PHKG1 NTRK2 PDGFRA MAP2K5 MYLK2 MAST2 GTF2I IP6K3 PPIP5K1 SMC1A HK2 NEK9 PRKD3 EIF2AK4 TLK2 DGKH NRAS TRPM7 IKBKE TNNI3K TK1 PPP6C EPHB2 STK4 CAMK2A ULK2 CDK8 FGR CSNK1E GNAQ STK24 FASTKD2 WNK2 SOS1 PFKFB1 PSKH1 MARK4 CDKN1B CASK HRAS STK17B MAP4K5 IDH2 CSNK2A1 CHKA CDK11A BCOR ATF7IP EPHA1 DGKI ZMYM2 SPTAN1 CTNND1 ZAP70 CDC42BPG FAT1 MARK1 RRAS2 SMARCA1 CDC42BPA BMPR1A TLK1 CSNK1G2 BMPR2 CDK10 STRADB ADK ASXL1 PRKCB TBX3 EIF2AK2 TNK1 MAP4K3 PLK1 CSNK1A1 HCK STK38 MLKL MAP2K7 PXK LMTK1 DGKZ EIF2AK1 MAST4 TRIM33 MECOM PHKA2 NEK2 TSC1 ALPK1 SNRK ARID2 AK7 ERBB2 PFKL CDK2 STK32B PTMA LCK FUBP1 TPK1 VRK3 NEK7 SCYL2 DMPK PTK6 PIK3CA CTNNB1 PIP5K1A EPAS1 CHEK1 PFKFB4 IRAK3 PKN2 MADD BMPR1B KDM6A BRCA1 PIK3C2B BCR NUMBL BRSK2 RPS6KB2 IRF6 CIC FRK NME6 MAP4K2 NIPBL FOXA1 HK1 TTN TRIB3

Column: NIHMS958978-supplement-4.xlsx-fusion_and_expression_level-Unnamed_1
Caption: subsequently examined resulting percentages of both under- and overexpressed genes in each cancer type (**Table S3**)
Genes (13): NTRK1 CDK19 CDK12 EGFR PIP4K2B PRKACA CBFB ERBB2 BRAF ALK ROS1 RET FGFR3

Column: NIHMS958978-supplement-6.xlsx-Druggable_fusions-Unnamed_3
Caption: our curated Database of Evidence for Precision Oncology (DEPO; Sun et al., unpublished data) (**Table S5**)
Genes (161): CDK2 ERG BACE2 TBL1XR1 USP28 BCR FAM114A2 ATP1B1 NTRK3 TCEA1 VPS18 SCP2 FRMD3 UBXN8 CEL SMARCA4 RAB5B EML4 TENT4A SND1 ATAD2 WRN CEP170 TMEM165 CDC27 VCL C8orf34 CD74 ARID2 ACSM2B ROS1 CHIC2 DSTYK ZBTB7B PLGRKT KLHL7 RHBDD2 SDC4 PAICS EZR SIK3 MAGI3 CLCN6 ETV6 SQSTM1 NRG1 HDLBP B4GALT1 RAF1 TRIM33 CDK12 SYNE1 CBR4 NUP214 THBS1 FGFR3 MPRIP EPS15L1 TPM1 TPM3 LYN ERBB4 PKHD1 MESD MKRN1 ACVR2A DLG5 MAPK1 ACTG2 KIF5B CLTC BRAF OXR1 CLOCK PDGFRA SEC61G IRF2BP2 THAP7 AKAP13 HIBADH FGFR2 TFG LMNA KDM7A EIF5 EGFR SSBP2 TMPRSS2 STRN AGK BAIAP2L1 RAB3IL1 ATP2B4 TRIM27 EPHB2 ERC1 AP3B1 TAX1BP1 GPRC5A RBPMS AKAP7 DNM1 TMEFF2 ZEB2 ALK TTC13 ATF7IP SMN1 CRACD NTRK1 ESR1 ARHGEF25 AFF3 PML BCL2L11 CEP85L TACC3 ATG7 TRIM24 PDE9A BRD4 MACF1 PTGFRN CCDC6 SLC34A2 PTPRZ1 FKBP15 RET FAM193A ZC3HAV1 ATP1A1 SPECC1L MGP TULP4 AKT3 MET NCOA4 MAP3K7 PCM1 ZNF430 USP46 CMTM8 FOXO1 SMAD4 PPP4R3B NOTCH1 TRAK1 SLC45A3 FAT1 AGGF1 DOCK8 CCAR2 PDE7A JAK2 FBXL20 CUX1 NOTCH2 GTF2IRD1 NDUFS4 KCNQ5 KANSL1L

Column: NIHMS958978-supplement-6.xlsx-Druggable_fusions-Unnamed_4
Caption: our curated Database of Evidence for Precision Oncology (DEPO; Sun et al., unpublished data) (**Table S5**)
Genes (169): GXYLT2 EIF4A2 MORC3 ATF7IP CASP7 NCOA4 MRLN RBPMS LOXL2 TMPRSS2 TLE5 RPL32 SLC1A6 TMEM109 FAM114A2 CC2D1A KLF4 ZC3H15 CWH43 SCFD2 GNAT1 IRS2 ENTR1 PMEPA1 FBXO9 NRG1 BICC1 SSUH2 EIF3L SND1 CLTC NOTCH3 TRAK1 GNAS AKT3 PPP2R2A ERBB4 ASPH ENPP2 USP8 ADAM30 MAPK1 ATG7 NOTCH2 AP3B1 TEAD3 FGFR2 GALNT14 UTRN GLDC GRB10 DYNC1I1 DGKG ACADM BNC2 EXD3 SCEL OFD1 PSMA5 FRK ELAVL3 MACF1 CDC14A ESR1 PDE9A TACC3 EGFR STK39 RBM33 PEAK1 C8orf34 PDGFRA INPP4B EML4 CNTNAP5 LCN15 LYST CYP4F22 DOCK8 USP10 ALK GRID2 BRAF CSE1L WNT2 RAF1 DIAPH1 SIM1 FBXO28 SDCCAG8 CALB1 DENND2A MED4 AMBRA1 FIP1L1 ERG CCDC186 FGFR3 TMEM117 SPAG17 ADSS2 RET TFG TMEFF2 POLH MNDA AP1M1 CSTF3 ROS1 NTRK3 TACC2 SLC25A10 STMN2 SMN1 HIBADH HEATR1 SEC22B AGGF1 MET C9orf153 RARA ETV6 PHF12 POLR2E DYM BRD4 NTRK1 REG4 RCL1 IQSEC1 ETV4 JAK2 PDE7B CCAR2 NOTCH1 CD74 SPMIP7 ETV5 SPTAN1 CTNNA3 CSN2 MFSD12 CHST9 PGLYRP1 SYNE1 CUL1 PGLYRP2 MLLT10 INSL4 VSTM2A PDGFRB GYG1 DYNC2H1 AKAP8L NXPH1 MRPS6 TFB1M ABL1 HSF2BP SUGCT PHC3 CHODL SHTN1 MX1 MYCT1 HDLBP CCDC6 GUCA2A PTPRR

Column: NIHMS958978-supplement-6.xlsx-Druggable_fusions-Unnamed_5
Caption: our curated Database of Evidence for Precision Oncology (DEPO; Sun et al., unpublished data) (**Table S5**)
Genes (22): NTRK1 FGFR3 ALK ESR1 ERBB4 MET RET NRG1 PDGFRA FGFR2 NOTCH1 AKT3 NOTCH2 NTRK3 BRD4 PDGFRB TMPRSS2 RAF1 EGFR ROS1 JAK2 BRAF
